Paper: PMC6753077
Source: Rummagene, which extracts columns of genes from supplementary tables. Genes are given as human symbols even where the study used another organism, and not in the table's order.

Column: 41467_2019_12234_MOESM7_ESM.xlsx-tcga_brca_polqSL_mutations-Gene
Caption: this end, we identified 275 out of 926 (29.7%) breast cancers in the TCGA cohort3**4**  Supplementary Data 4
Genes (119): AICDA, ALKBH3, APOBEC2, APTX, ATM, BARD1, BRCA2, BRIP1, CCNH, CDC16, CDC25A, CDC25B, CDC45, CDKN1A, CHEK2, CLK2, CLSPN, CUL4A, CUL5, DCLRE1A, DCLRE1C, DDB1, DKC1, DNMT3A, DNMT3B, DUT, EME2, ERCC4, ERCC5, FAN1, FANCL, FBH1, FEN1, GINS1, GTF2H2, GTF2H3, GTF2H4, HDAC2, HDAC4, HELQ, INIP, INO80C, KDM4B, KMT5C, LIG3, MAD2L2, MBD4, MGMT, MLH1, MNAT1, MPG, MRE11, MSH2, MSH6, MTBP, NEIL1, NEIL2, NEIL3, NEK1, NHEJ1, NTHL1, ORC6, PALB2, PARP2, PARP3, PAXIP1, PIF1, PMS2, POLB, POLE, POLK, POLL, POLM, POLN, PRKDC, PRMT2, RAD21, RAD23B, RAD51, RAD51AP1, RAD52, RB1, RECQL4, REV1, RIF1, RINT1, RMI1, RNASEH2A, RPA1, RPA2, RTEL1, SHPRH, SIRT6, SLX4, SMC5, SMG1, SPO11, SUMO1, SUV39H1, SWI5, TDG, TELO2, THOC1, TICRR, TNKS, TNKS2, TOP1, TOP2A, TOP3A, TOP3B, TP53BP1, TREX2, UNG, UVSSA, WRN, XAB2, XRCC2, XRCC3, XRCC5
